Source: Rummagene, which extracts columns of genes from supplementary tables. Genes are given as human symbols even where the study used another organism, and not in the table's order.

Genes (5): TAL1 ATP8A2 ENG SPARCL1 HOXA9
Column: 12967_2017_Article_1122.nxml--Gene_symble
Caption: expressions of the five genes using 82 paired cancer-normal samples with gene expression profiles (GSE**3**)  Down-deregulation frequencies of the five genes regulated by the five frequently hypermethylated CpG sitesENGATP8A2SPARCL1TAL1HOXA9

Paper: PMC5299650
